Paper: PMC3960550
Gene lists read by software from the paper's tables and supplementary files (Rummagene). Names were converted to human gene symbols, whatever the organism studied; row order is not kept.

Column: TSWJ2014-781857.nxml--Receptors
Genes (9): CD151, CD36, PEAR1, PECAM1, PGD, SELP, TREML1, TSPAN32, VIPR1
